Paper: PMC2795950
Gene lists read by software from the paper's tables and supplementary files (Rummagene). Names were converted to human gene symbols, whatever the organism studied; row order is not kept.

Column: 1753-6561-3-S7-S50.nxml--Gene
Caption: In Approach **1**  Genes with ≥ 2 SNPs associated with individual metabolic measures and MetSyna at p < 0.001STARD13KCTD8CSMD1-KIAA0329CETPWDR64MYO16CSMD1b
Genes (7): CETP CSMD1 KCTD8 MYO16 STARD13 TECPR2 WDR64
